Source: Rummagene, which extracts columns of genes from supplementary tables. Genes are given as human symbols even where the study used another organism, and not in the table's order.

Genes (12): NDUFS2, COX6A1, UQCRC1, MT-CYB, MT-ND3, MT-CO2, COX4I1, MT-CO1, MT-ND1, SDHB, NDUFV1, SDHA
Column: 41467_2024_48100_MOESM7_ESM.xls-Supplementary_Fig_3-Unnamed_9

Paper: PMC11061154
